Gene lists read by software from the paper's tables and supplementary files (Rummagene). Names were converted to human gene symbols, whatever the organism studied; row order is not kept.

Genes (9): CTLA4, GAPDH, GATA3, IL10, IL13, IL2, IL4, IL6, TBX21
Column: fimmu-08-00414.nxml--Target_gene
Caption: Primers and Taqman probes were designed with Primer3,**1**  The primer sequences used for real-time PCRIL-6Reverse 5′–3′TNF-αIFN-γT-betIL-4IL-13GATA3IL-2IL-17aIL-23ROR-γtFoxp3CTLA-4IL-10TGF-βGAPDH

Paper: PMC5382153
